Paper: PMC7042539
Source: Rummagene, which extracts columns of genes from supplementary tables. Genes are given as human symbols even where the study used another organism, and not in the table's order.

Column: JO2020-2314693.nxml--Gene_of_interest
Caption: Search Tool, NBCI, NIH, considering the shortest amplicon proposed: primers' sequences are shown in **Table 1**  List of qRT-PCR primersPGC1αSIRT1TFAMND4CyBCOX IICOX IVNDUFA6ATP synthaseOPA1MNF2MNF1FIS1HO-1β-Actin
Genes (8): FIS1, HMOX1, MT-ND4, NDUFA6, OPA1, SIRT1, TFAM, UQCC2
